Paper: PMC12341822 (part 1 of 2)
Gene lists read by software from the paper's tables and supplementary files (Rummagene). Names were converted to human gene symbols, whatever the organism studied; row order is not kept.

Column: ACEL-24-e70111-s008.xlsx-topMarkerGenes-gene
Genes (1990): A1BG, A2M, AAK1, ABCA8, ABCB1, ABCC4, ABCG2, ABHD5, ABI3BP, ABLIM1, ABRACL, ABTB1, ACAP1, ACKR1, ACSL1, ACSM3, ACTA2, ACTB, ACTG1, ACTG2, ACTN1, ACTN4, ACTR2, ADA, ADAM15, ADAMTS1, ADAMTS4, ADAMTS5, ADAMTS9, ADAP2, ADAR, ADCY4, ADGRE5, ADGRF5, ADGRL4, ADH1B, ADH5, ADI1, ADIPOR2, ADIRF, ADISSP, ADM, ADRB2, AEBP1, AFAP1L1, AHNAK, AHR, AIF1, AIF1L, AKAP1, AKAP12, AKAP13, AKR1C1, AKR1C3, ALDH1A1, ALDH1A2, ALKAL2, ALOX5AP, AMD1, ANG, ANGPT2, ANGPTL1, ANGPTL5, ANK3, ANKH, ANKRD11, ANKRD37, ANKRD44, ANXA1, ANXA11, ANXA2, ANXA6, AOC3, AOPEP, AP1S2, AP2M1, APBB1IP, APOA1, APOBEC3G, APOC1, APOD, APOE, APOL1, APOL3, APOL6, APOLD1, APP, AQP1, AR, ARAP2, AREG, ARG2, ARGLU1, ARHGAP10, ARHGAP15, ARHGAP18, ARHGAP24, ARHGAP29, ARHGAP30, ARHGDIB, ARHGEF12, ARHGEF15, ARHGEF17, ARHGEF25, ARHGEF3, ARID5A, ARID5B, ARIH1, ARL15, ARL2, ARL4A, ARL4C, ARPC1A, ARPC1B, ARPC2, ARPC3, ARPC5, ARRB2, ARRDC3, ASAH1, ASAP1, ASIP, ASPN, ASS1, ATF3, ATOH8, ATOSA, ATOX1, ATP1A1, ATP1A2, ATP1B1, ATP1B3, ATP2B1, ATP5F1B, ATP5F1E, ATP5IF1, ATP5MF, ATP5MK, ATRNL1, ATXN1, ATXN3, AURKA, AVPI1, B2M, B4GALT1, BAALC, BACE2, BAG3, BAMBI, BASP1, BAX, BAZ2B, BBLN, BCAM, BCL2A1, BEX1, BEX2, BEX3, BEX5, BGN, BHLHE41, BIN2, BIRC3, BLOC1S1, BMERB1, BMPR2, BNIP3L, BOD1L1, BSG, BST2, BTF3, BTG1, BTG2, BTN3A2, BTNL9, BUB3, C11orf96, C12orf57, C12orf75, C14orf119, C19orf33, C1QA, C1QB, C1QC, C1QTNF1, C1QTNF4, C1R, C1S, C1orf115, C1orf162, C1orf54, C3, C3AR1, C4BPB, C5AR1, C6orf141, C7, CA4, CABIN1, CADM1, CALB2, CALCOCO2, CALCRL, CALD1, CALHM6, CALM1, CALM2, CALR, CAMK2G, CAMK2N1, CAMLG, CAMTA1, CAP1, CAP2, CAPG, CAPN2, CAPNS1, CAPZA2, CARD16, CARD8, CASKIN2, CASP10, CASP4, CAV1, CAV2, CAVIN1, CAVIN2, CAVIN3, CCBE1, CCDC102B, CCDC107, CCDC178, CCDC25, CCDC3, CCDC34, CCDC50, CCDC68, CCDC69, CCDC80, CCDC85B, CCDC88A, CCL14, CCL2, CCL21, CCL3, CCL3L1, CCL4, CCL5, CCN1, CCN2, CCN5, CCNB1IP1, CCND1, CCND2, CCND3, CCNDBP1, CCNG1, CCNI, CCNL1, CCR7, CCT4, CD14, CD151, CD163, CD2, CD247, CD300A, CD320, CD34, CD36, CD37, CD3D, CD3E, CD3G, CD44, CD46, CD48, CD52, CD53, CD55, CD59, CD6, CD63, CD68, CD69, CD7, CD74, CD79A, CD81, CD82, CD83, CD86, CD8A, CD8B, CD9, CD93, CD96, CD99, CDA, CDC14A, CDC37, CDC42BPA, CDC42EP3, CDC42SE2, CDH11, CDH5, CDK2AP2, CDKN1A, CDKN1C, CDKN2AIP, CEBPB, CEBPD, CELF2, CEMIP2, CEP290, CEP78, CFAP20, CFD, CFH, CFI, CFL1, CFLAR, CH25H, CHCHD10, CHD1, CHD9, CHGB, CHL1, CHMP1B, CHST12, CIRBP, CITED2, CKB, CKLF, CKS2, CLDN11, CLDN15, CLDN5, CLEC10A, CLEC11A, CLEC12A, CLEC14A, CLEC1A, CLEC2B, CLEC2D, CLEC4E, CLEC7A, CLEC9A, CLECL1, CLIC1, CLIC2, CLIC4, CLK1, CLMN, CLSTN2, CLU, CMTM3, CMTM6, CMYA5, CNBP, CNN1, CNN2, CNN3, CNOT6L, CNTNAP3B, COL12A1, COL14A1, COL15A1, COL18A1, COL1A1, COL1A2, COL3A1, COL4A1, COL4A2, COL5A1, COL6A1, COL6A2, COL6A3, COL8A1, COLEC11, COMMD2, COMMD6, CORO1A, COTL1, COX17, COX4I2, COX5B, COX6A1, COX6C, COX7A1, COX7A2, COX7A2L, COX7B, COXFA4, COXFA4L2, COXFA4L3, CPE, CPEB2, CPED1, CPLX1, CPM, CPQ, CPVL, CRABP2, CRACR2B, CREBL2, CREM, CRIM1, CRIP1, CRIP2, CRISPLD2, CRTAP, CRYAB, CRYBG1, CSDC2, CSF1R, CSF2RA, CSGALNACT1, CSNK2B, CSRP1, CSRP2, CST3, CST7, CSTA, CTH, CTHRC1, CTNNA3, CTNNAL1, CTNNB1, CTNND1, CTSC, CTSF, CTSH, CTSK, CTSL, CTSS, CTSW, CTSZ, CTTNBP2, CTTNBP2NL, CX3CL1, CXCL12, CXCL16, CXCL2, CXCL3, CXCL8, CXCR4, CYB5A, CYB5B, CYB5R3, CYBA, CYCS, CYRIB, CYSTM1, CYTH4, CYTIP, CYYR1, CZIB, DAAM1, DAB2, DAD1, DBI, DCN, DDIT3, DDIT4, DDX17, DDX39A, DDX3X, DDX5, DEDD2, DEK, DERL3, DES, DGKH, DHRS2, DHRS3, DIAPH2, DIPK2B, DIRAS3, DKK3, DLC1, DLK1, DLL4, DMD, DMPK, DNAJA1, DNAJB1, DNAJB6, DNAJB9, DNASE1L3, DNTTIP2, DOCK6, DOCK9, DOK2, DPP7, DPT, DPYSL3, DRAP1, DRC9, DSP, DST, DSTN, DTX3L, DUSP1, DUSP10, DUSP11, DUSP2, DUSP23, DUSP4, DUSP5, DUSP6, DYNC2I1, DYNLL1, DYNLRB1, DYSF, EBF1, EBPL, ECE1, ECHDC2, ECM1, ECRG4, ECSCR, EDIL3, EDN1, EDNRB, EEA1, EEF1A1, EEF1B2, EEF2, EFEMP1, EFHD1, EFNA1, EFNB2, EGFL7, EGLN1, EGR1, EGR2, EGR3, EHD2, EHD4, EIF1, EIF1B, EIF3E, EIF3F, EIF3H, EIF3J, EIF3L, EIF3M, EIF4A2, EIF4A3, EIF4B, EIF4E, ELF1, ELK1, ELK3, ELL2, ELMO1, ELOB, EMB, EMCN, EML4, EML5, EMP1, EMP2, EMP3, EMX2, ENC1, ENG, ENPP2, ENTPD1, ENTREP1, ENY2, EPAS1, EPB41L4A, EPHX1, EPHX2, EPS8, EPSTI1, ERC1, ERG, ERICH1, ERN1, ERRFI1, ESAM, ESD, ESR1, ETS1, ETS2, ETV3, EVI2A, EVI2B, EVL, EXOC6, EZR, F3, F8, FABP4, FABP5, FADS3, FAM107A, FAM107B, FAM110D, FAM133B, FAM162A, FAM162B, FAM167B, FAM171A1, FAM204A, FAM241A, FAM43A, FAM89A, FAM9C, FBLN1, FBLN5, FBXL13, FBXO17, FBXO22, FBXO32, FCER1A, FCER1G, FCGR2A, FCGR2B, FCGRT, FCN1, FCN3, FDFT1, FDPS, FEZ2, FGD4, FGF7, FGL2, FHL1, FHL2, FHL5, FILIP1, FILIP1L, FKBP1A, FKBP5, FLI1, FLNA, FLNB, FLOT1, FLRT2, FLT1, FLT4, FMNL1, FMO2, FN1, FNBP1, FOLR2, FOS, FOSB, FOXC1, FOXL2, FOXP1, FOXS1, FRMD4A, FRMD4B, FRY, FRYL, FRZB, FSTL1, FTL, FUNDC2, FUS, FXYD1, FXYD5, FXYD6, FYB1, FYN, G0S2, GABARAPL1, GABARAPL2, GADD45A, GADD45B, GADD45G, GAPDH, GAR1, GARRE1, GAS1, GAS6, GATA2, GATA3, GATA6, GATM, GBP1, GBP2, GBP3, GBP4, GCNT2, GEM, GFOD1, GFUS, GGT5, GIMAP1, GIMAP4, GIMAP5, GIMAP6, GIMAP7, GIMAP8, GINM1, GJA1, GJA4, GJC1, GLIPR1, GLIPR2, GLIS3, GLO1, GLRX, GLUL, GMFG, GNA13, GNA15, GNAI2, GNAQ, GNAS, GNG11, GNG2, GNG5, GNLY, GOLGA4, GOLGB1, GON4L, GPC3, GPIHBP1, GPM6A, GPNMB, GPR146, GPR171, GPR183, GPR20, GPR34, GPR65, GPRC5A, GPRC5C, GPRIN3, GPSM3, GPX1, GPX3, GREB1, GRN, GSDMD, GSN, GSTA1, GSTK1, GSTM3, GSTM5, GSTP1, GSTT1, GTF3A, GUCY1A1, GUCY1B1, GUK1, GYPC, GZMA, GZMB, GZMH, GZMK, H1-10, H1-2, H1-3, H2AJ, H2AZ2, H4C3, HACD1, HAND2, HAPLN2, HAS1, HAVCR2, HBEGF, HCFC1R1, HCLS1, HCST, HDAC7, HEG1, HERC2, HERPUD1, HES1, HES4, HHEX, HIF1A, HIF3A, HIGD1B, HILPDA, HLA-A, HLA-B, HLA-C, HLA-DMA, HLA-DMB, HLA-DPA1, HLA-DPB1, HLA-DQA1, HLA-DQB1, HLA-DRA, HLA-DRB1, HLA-DRB5, HLA-E, HLA-F, HLX, HMGA1, HMGB1, HMGB2, HMGCS1, HMGN1, HMGN2, HMOX1, HNMT, HNRNPA1, HOMER1, HOPX, HOXD8, HOXD9, HPCAL1, HRC, HS3ST1, HSD11B1, HSD17B14, HSP90AA1, HSP90AB1, HSPA1A, HSPA1B, HSPA2, HSPA5, HSPA6, HSPA8, HSPB1, HSPB2, HSPB6, HSPB8, HSPD1, HSPE1, HSPG2, HSPH1, HTRA1, HTRA3, HYAL2, ICA1, ICAM1, ICAM2, ID1, ID2, ID3, ID4, IER2, IER3, IER5, IFI16, IFI27, IFI30, IFI44, IFI44L, IFI6, IFIH1, IFIT1, IFIT3, IFITM1, IFITM2, IFITM3, IFNG, IFNGR1, IGBP1, IGF1, IGF2, IGFBP2, IGFBP3, IGFBP4, IGFBP5, IGFBP6, IGFBP7, IGSF10, IKZF1, IL10RA, IL11RA, IL16, IL18, IL1B, IL1R1, IL1R2, IL2RG, IL32, IL33, IL3RA, IL6ST, IL7R, ILK, IMPDH2, ING2, INHA, INPP1, INPP4B, INSIG1, INSR, INTS6, IQGAP1, IRAG1, IRF1, IRF2BP2, IRF4, IRF7, IRF8, IRF9, ISG15, ISG20, ISG20L2, ISYNA1, ITGA1, ITGA10, ITGA5, ITGA6, ITGA7, ITGA8, ITGB1, ITGB2, ITM2A, ITM2B, ITM2C, ITPKC, ITPRID2, ITSN2, IVNS1ABP, JAG1, JAM2, JAML, JAZF1, JCHAIN, JMJD1C, JMY, JPT1, JUN, JUNB, JUP, KANK2, KANK3, KCNA5, KCNMB1, KCTD12, KDM5B, KDM6B, KDR, KIF2A, KLF2, KLF3, KLF4, KLF5, KLF6, KLF7, KLHDC3, KLHDC8A, KLHDC8B, KLHL23, KLRB1, KLRD1, KLRG1, KMT2E, KPNA2, KRT18, KRT19, KRT8, KTN1, LAMA2, LAMA4, LAMA5, LAMB1, LAMB2, LAMP5, LAMTOR4, LANCL2, LAP3, LAPTM4A, LAPTM5, LAT, LAYN, LBH, LCK, LCP1, LCP2, LDAF1, LDB2, LDB3, LDHA, LDHB, LDLR, LDLRAD4, LDOC1, LEPR, LEPROTL1, LGALS1, LGALS2, LGALS3, LGALS3BP, LGALS9, LGI4, LHFPL6, LHX9, LIFR, LILRA4, LILRB4, LIMA1, LIMCH1, LIMD2, LIMS1, LIMS2, LITAF, LMCD1, LMNA, LMO2, LMO4, LMOD1, LONRF2, LOX, LPAR6, LPCAT2, LPP, LRATD1, LRP1, LRRC17, LRRC75A, LRRFIP1, LSP1, LSR, LST1, LTB, LTBP1, LTBP2, LTBP4, LTC4S, LUM, LUZP1, LXN, LY6E, LYVE1, LYZ, MACF1, MAF, MAFB, MAFF, MAG, MAGED2, MAGI1, MAN1A1, MAOB, MAP1B, MAP1LC3A, MAP1LC3B, MAP3K11, MAP3K20, MAP3K7CL, MAP3K8, MAP7D3, MAPK10, MAPRE2, MARCKS, MARCKSL1, MAST4, MAT2A, MATN2, MBNL1, MBP, MCAM, MCF2L, MCL1, MDK, MECOM, MEDAG, MEF2C, MEIS2, MEST, METRNL, MFAP4, MFGE8, MFSD1, MFSD2A, MGAT1, MGLL, MGMT, MGP, MGST1, MGST2, MGST3, MICOS13, MIDN, MIS18BP1, MITF, MLF1, MLLT6, MMP19, MMP2, MMP23B, MMP28, MMRN1, MMRN2, MNDA, MOB2, MORF4L2, MPST, MRFAP1, MRGPRF, MS4A6A, MS4A7, MSMO1, MSN, MSR1, MSRB3, MT-ATP6, MT-CO1, MT-CO2, MT-CO3, MT-CYB, MT-ND1, MT-ND2, MT-ND3, MT-ND4, MT-ND4L, MT-ND5, MT1A, MT1E, MT1M, MT1X, MT2A, MTHFD2, MTUS1, MX1, MXD4, MXRA8, MYBL2, MYC, MYCT1, MYH11, MYH9, MYL12A, MYL12B, MYL6, MYL9, MYLK, MYO1F, MYO5C, MYOZ1, MZB1, MZT2A, N4BP2L2, NAA38, NABP1, NACA, NAF1, NAMPT, NANS, NAP1L1, NAP1L3, NASP, NAV3, NBL1, NCALD, NCF1, NCK1, NCOA7, NCOR2, NDN, NDRG2, NDUFA12, NDUFA3, NDUFB10, NDUFB7, NDUFB9, NDUFS4, NDUFS6, NECAP2, NECTIN2, NEDD9, NEFM, NEGR1, NES, NET1, NEXN, NFASC, NFAT5, NFATC2IP, NFE2L2, NFIB, NFIC, NFKB1, NFKBIA, NFKBID, NFKBIE, NFKBIZ, NHERF1, NHERF2, NIBAN1, NICOL1, NID1, NKG7, NKTR, NKX3-1, NMB, NNMT, NOL3, NOP10, NOP53, NOSTRIN, NOTCH3, NOTCH4, NPC2, NPDC1, NPM1, NPTX2, NR2F1, NR2F2, NR3C1, NR4A1, NR4A2, NR4A3, NRGN, NRIP1, NRK, NRN1, NRP1, NRP2, NSA2, NSG1, NT5DC2, NTF3, NTRK2, NTS, NUAK1, NUDT4, NUP214, NUPR1, NXN, OAS3, OAZ1, OAZ2, OBSL1, OCIAD2, ODF2L, OGFRL1, OGN, OLFML3, OMD, OPA3, ORMDL1, OSM, OSR2, OSTF1, P2RY6, PABPC1, PALLD, PALMD, PAPSS2, PARM1, PARP14, PARP8, PARP9, PAWR, PAXX, PCBP1, PCDH17, PCLAF, PCMTD1, PCOLCE, PCSK7, PDCD4, PDCD5, PDE10A, PDE1A, PDE2A, PDE3A, PDE4B, PDE4DIP, PDGFA, PDGFB, PDGFRA, PDGFRB, PDGFRL, PDK4, PDLIM1, PDLIM2, PDLIM3, PDLIM5, PDLIM7, PDPN, PEAK1, PEBP1, PECAM1, PEG10, PEG3, PERP, PET100, PFKFB3, PFN1, PGAP1, PGF, PGR, PHACTR1, PHACTR2, PHB2, PHF20, PHF6, PHGDH, PHIP, PHKB, PHLDA1, PHLDA2, PHPT1, PICALM, PIEZO1, PIK3C2A, PIK3IP1, PIK3R1, PIK3R3, PIM1, PIM3, PIP4K2A, PKHD1L1, PKIG, PKM, PKP4, PLA2G1B, PLA2G2A, PLA2G5, PLAAT3, PLAAT4, PLAC8, PLAC9, PLAT, PLAUR, PLCB1, PLCB4, PLCXD3, PLD4, PLEC, PLEK, PLIN2, PLIN5, PLK2, PLN, PLP2, PLPP1, PLPP3, PLS3, PLSCR1, PLSCR4, PLTP, PLXDC2, PLXND1, PMAIP1, PMEPA1, PMP22, PNISR, PNRC1, PODN, PODXL, POLR2J3, POLR2L, POMP, PON2, PPA1, PPDPF, PPIA, PPM1K, PPP1CA, PPP1R12A, PPP1R12B, PPP1R14A, PPP1R15B, PPP1R18, PPP1R2, PPP2R5C, PPP3CA, PRCP, PRDM1, PRDX5, PRELP, PREX2, PRF1, PRKAR2B, PRKCH, PRKG1, PRLR, PRMT1, PRMT9, PROCR, PROK1, PROX1, PRPS2, PRR13, PRRC2C, PRRX1, PRSS23, PSAP, PSMB10, PSMB3, PSMB6, PSMB8, PSMB9, PSME1, PSME2, PTBP1, PTCH1, PTCRA, PTDSS1, PTGDS, PTGER2, PTGES3, PTGIR, PTGIS, PTGS2, PTK2, PTMA, PTN, PTP4A3, PTPN12, PTPN6, PTPRB, PTPRC, PTPRCAP, PTPRE, PTPRG, PTPRM, PTTG1, PTX3, PWWP3B, PXN, PYCARD, QSOX1, RAB11A, RAB11FIP1, RAB29, RAB31, RAB34, RABGAP1, RAC1, RAC2, RACK1, RALB, RAMP1, RAMP2, RAMP3, RANBP2, RAPGEF5, RARRES1, RARRES2, RASAL2, RASGEF1B, RASGRP2, RASGRP3, RASIP1, RASL11B, RASL12, RASSF4, RBBP6, RBM25, RBM39, RBM47, RBMS3, RBMX, RBP1, RBP5, RBP7, RBPMS, RBPMS2, RBX1, RCAN2, RCN1, RCSD1, RDX, REEP3, REL, REM1, RERG, RERGL, REV3L, RGCC, RGL2, RGS1, RGS10, RGS16, RGS2, RGS3, RGS5, RHOB, RHOBTB3, RHOC, RHOH, RHOU, RIGI, RILPL2, RIPK2, RIPOR1, RIPOR2, RNASE1, RNASE6, RNASET2, RND3, RNF115, RNF125, RNF130, RNF152, RNF166, RNF19A, RNF213, ROBO4, ROCK1, RORA, RPGR, RPL10, RPL10A, RPL11, RPL12, RPL13, RPL13A, RPL14, RPL15, RPL17, RPL18, RPL18A, RPL19, RPL21, RPL22, RPL23, RPL23A, RPL24, RPL26, RPL27, RPL27A, RPL28, RPL29, RPL3, RPL30, RPL31, RPL34, RPL35A, RPL36, RPL36A, RPL36AL, RPL37, RPL37A, RPL38, RPL39, RPL4, RPL41, RPL5, RPL6, RPL7, RPL7A, RPL8, RPL9, RPLP0, RPLP1, RPLP2, RPN1, RPS10, RPS11, RPS12, RPS13, RPS14, RPS15, RPS15A, RPS16, RPS18, RPS2, RPS20, RPS21, RPS23, RPS24, RPS25, RPS27, RPS27A, RPS27L, RPS29, RPS3, RPS3A, RPS4X, RPS5, RPS6, RPS7, RPS8, RPS9, RPSA, RPSA2, RRAD, RRAS, RRBP1, RSAD2, RSL1D1, RSL24D1, RSRP1, RSU1, RTN4, RUNDC3B, RUNX1, RUNX1T1, RUNX3, S100A10, S100A11, S100A13, S100A16, S100A4, S100A6, S1PR1, S1PR3, SAMD9, SAMD9L, SAMHD1, SAMSN1, SARAF, SASH1, SAT1, SAT2, SBDS, SCARF1, SCD, SCGB3A1, SCN3B, SCT, SDC2, SDCBP, SDS, SEC14L1, SEC62, SELE, SELENBP1, SELENOK, SELENOM, SELENON, SELENOP, SELENOW, SELL, SEMA3A, SEMA3C, SEMA4A, SEMA6B, SEMA6D, SEPTIN4, SEPTIN7, SERF2, SERINC5, SERPINA5, SERPINB9, SERPINE1, SERPINE2, SERPINF1, SERPING1, SERPINI1, SETDB2, SF1, SFRP1, SFRP4, SGCA, SGCD, SGCE, SGK1, SGMS2, SH2D3C, SH2D4A, SH3BGRL, SH3BGRL3, SH3BP5, SH3GLB1, SH3KBP1, SH3TC1, SHC1, SHE, SHFL, SHROOM4, SIDT1, SIGLEC11, SIK1, SKA2, SLA, SLC16A9, SLC1A3, SLC22A4, SLC25A25, SLC25A4, SLC25A6, SLC29A1, SLC2A3, SLC39A10, SLC39A14, SLC39A8, SLC3A2, SLC40A1, SLC7A2, SLC7A5, SLCO2B1, SLF2, SLFN5, SLIRP, SLIT3, SMAD1, SMAGP, SMAP2, SMARCD3, SMCHD1, SMIM10, SMOC2, SMS, SMTN, SNAI1, SNAI2, SNCG, SNRK, SNRPD2, SNTB2, SOCS2, SOCS3, SOD1, SOD2, SOD3, SON, SORBS2, SORBS3, SORL1, SORT1, SOS1, SOX17, SOX18, SOX4, SP100, SP110, SPARC, SPARCL1, SPCS3, SPI1, SPIB, SPINK5, SPINT2, SPOCK1, SPOCK2, SPON1, SPON2, SPRR2F, SPRY1, SPSB1, SPTAN1, SPTBN1, SRGN, SRP14, SRSF2, SRSF7, SSPN, SSR2, SSR4, ST13, ST3GAL4, ST3GAL6, ST6GAL1, ST6GALNAC1, ST6GALNAC6, STAB1, STAR, STARD3, STAT1, STAT3, STAT4, STING1, STK17A, STK17B, STK26, STK4, STMN1, STOM, STXBP2, SUB1, SULF1, SULF2, SVIL, SVIP, SWAP70, SYAP1, SYNE1, SYNE2, SYNGR1, SYNGR2, SYNPO, SYNPO2, SYT1, SYTL2, SYTL3, SYTL4, TACC1, TAGAP, TAGLN, TAGLN2, TAOK2, TAP1, TAPBP, TAX1BP3, TBC1D1, TBC1D10C, TBX2, TBX3, TBXAS1, TCEAL1, TCEAL2, TCEAL3, TCEAL4, TCEAL7, TCEAL9, TCERG1, TCF21, TCF4, TCIM, TENT5A, TESC, TET2, TFF3, TFPI, TFPI2, TFRC, TGFB1I1, TGFBI, TGFBR2, TGFBR3, TGIF1, TGM2, THBD, THBS1, THBS2, THEMIS2, THOC2, THSD7A, TIE1, TIMP1, TIMP2, TIMP3, TINAGL1, TIPARP, TIPE1, TJP1, TJP2, TKT, TLE5, TLN1, TLR2, TLR4, TM4SF1, TM4SF18, TM7SF2, TMA7, TMCC3, TMED4, TMEM100, TMEM107, TMEM165, TMEM176A, TMEM176B, TMEM204, TMEM219, TMEM258, TMEM51, TMEM70, TMEM88, TMEM98, TMOD3, TMSB10, TMSB4X, TNF, TNFAIP2, TNFAIP3, TNFAIP8, TNFRSF10D, TNFRSF12A, TNFRSF14, TNFRSF1B, TNFRSF4, TNFSF10, TNFSF12, TNFSF13B, TNRC6B, TNS1, TNS2, TOB2, TOMM7, TPD52L1, TPM1, TPM2, TPM3, TPM4, TPPP3, TPRKB, TPST2, TRABD2A, TRAF3IP3, TRAT1, TREM2, TRIB1, TRIM24, TRIM47, TRIP11, TSC22D1, TSC22D3, TSHZ2, TSPAN13, TSPAN14, TSPAN4, TSPAN5, TSPAN6, TSPAN7, TSPAN8, TSPO, TSPYL2, TSTD1, TTLL7, TUBA1A, TUBA1B, TUBA4A, TUBB, TUBB6, TUSC3, TXNIP, TYMP, TYROBP, UACA, UAP1, UBA2, UBA52, UBB, UBC, UBE2L6, UBXN8, UGCG, UGP2, UPP1, UQCRB, UQCRQ, USHBP1, USP36, UTRN, VAMP5, VAMP8, VASP, VAT1, VCAM1, VCL, VDAC2, VIM, VMO1, VMP1, VPS36, VSIG4, VSIR, VWA1, VWF, WARS1, WAS, WDR1, WDR45B, WDR74, WFDC1, WFIKKN2, WIPF1, WIPF3, WNK1, WNT2B, WNT4, WNT6, WSB1, WT1, WWTR1, XAF1, XBP1, XCL2, YBX1, YBX3, YWHAB, YWHAH, ZBTB16, ZBTB38, ZC3H12A, ZC3HAV1, ZDBF2, ZDHHC12, ZEB1, ZEB2, ZFAND2A, ZFAND5, ZFHX3, ZFP36, ZFP36L1, ZFP36L2, ZFYVE16, ZFYVE21, ZKSCAN1, ZNF141, ZNF331, ZNF385D, ZNF431, ZNF593, ZNF703, ZNHIT1

Column: ACEL-24-e70111-s009.xlsx-in-Unnamed_0
Genes (1048): ABCA10, ABCA6, ABCA9, ABCD3, ABI3BP, ABO, ABTB2, ACBD6, ACOT11, ACSL4, ACSM3, ACTB, ACTG1, ACTR3C, ADAM12, ADAM19, ADAMTS1, ADAMTS14, ADAMTS17, ADAMTS4, ADAMTS5, ADAMTS9, ADAMTSL1, ADARB1, ADGRB3, ADGRF5, AFDN, AHI1, AHNAK, AK3, AKAP12, AKAP17A, ALCAM, ALDH1A2, ALDH1A3, ALDH3A2, AMMECR1, ANAPC16, ANGPT1, ANGPT2, ANGPTL2, ANGPTL4, ANKMY1, ANKRD16, ANKRD26, ANKRD28, ANTXR1, ANXA4, ANXA5, APBB2, APLF, APPBP2, ARFGEF2, ARHGAP18, ARHGAP22, ARHGAP25, ARHGAP26, ARHGAP28, ARHGAP29, ARHGAP5, ARHGAP6, ARID5B, ARIH1, ARL15, ARL17B, ARL6IP5, ARMC9, ARMCX5-GPRASP2, ARNT, ARRB1, ARRDC3, ASCC3, ASPH, ASTN2, ATF1, ATF7IP, ATG16L2, ATP11A, ATP5F1E, ATP6V0A1, ATP6V1A, ATP6V1H, ATRNL1, B2M, B4GALT1, BAALC, BAG2, BAZ1A, BBS2, BCL2L1, BCL3, BCL6, BDNF, BHLHE40, BHMT2, BICC1, BMPER, BNIP3L, BOC, BSDC1, BSG, BST2, BTBD10, BTRC, C11orf96, C1GALT1, C1RL, C1S, C2CD2, C3, C6orf141, C7, C9orf85, CACNA2D3, CADPS, CALCRL, CALR, CAMK1D, CANX, CASD1, CASP7, CASTOR2, CATSPERE, CAVIN3, CBLB, CCBE1, CCDC102B, CCDC146, CCDC178, CCDC186, CCDC66, CCDC80, CCDC90B, CCN4, CCNH, CCNK, CCSER1, CD200, CD2AP, CD47, CD63, CD9, CD99, CDC14A, CDC50A, CDH13, CDH2, CDK14, CDK17, CDK6, CDK8, CDKL1, CDKN1A, CECR2, CELF2, CEMIP, CERT1, CFL1, CFLAR, CHD7, CHD9, CHL1, CHPF, CHRM3, CHST15, CHSY1, CILP, CKAP4, CLDN11, CLIC1, CMC1, CMTM6, CMYA5, COBLL1, COL14A1, COL15A1, COL1A1, COL24A1, COL27A1, COL3A1, COL4A1, COL4A2, COL6A1, COL6A2, COL8A1, COPS7B, CPEB4, CRACD, CREB5, CREM, CRIM1, CRPPA, CRYBG3, CSGALNACT1, CTBS, CTNNB1, CTSK, CTTNBP2, CTTNBP2NL, CUEDC1, CXCL12, CYRIA, DAB1, DACH1, DAPK2, DCAF10, DCBLD1, DCP1B, DDAH1, DDB2, DDIT4, DENND11, DENND1A, DENND2B, DENND5A, DENND5B, DGKD, DKK3, DLGAP1, DMXL2, DNAH14, DNAJC16, DOCK4, DOCK5, DOCK9, DOK6, DPF3, DRC11, DSCAML1, DSE, DST, DTWD1, DUSP16, DYNC1I1, DYRK3, DZIP1L, EBF1, EDA, EDA2R, EEA1, EEF1A1, EEF1G, EEF2, EFCAB13, EFNA5, EGFLAM, EGFR, EGLN1, ELL2, ELMO1, ELOVL5, ELOVL6, ELP4, EMILIN1, EML5, ENC1, ENOSF1, ENOX1, ENOX2, EPHA3, EPHA6, EPM2AIP1, ERG, ERGIC1, ERN1, ERO1B, ESCO1, ESR1, ESR2, ETS1, EVA1C, EXOC2, EXOC6, EXTL3, EZR, FAM107B, FAM120B, FAM120C, FAM13C, FAM162A, FAM185A, FAM219A, FAM227B, FAP, FAS, FAU, FBH1, FBXO21, FBXO22, FBXO9, FBXW7, FGF7, FHIT, FHL3, FHOD3, FILIP1, FKBP5, FLNA, FMNL3, FN1, FNDC3A, FNDC3B, FNIP2, FOXO1, FRMD4A, FRMD5, FRRS1, FTL, FUT8, FZD4, GALNT17, GALNT18, GAPDH, GAREM1, GARRE1, GATA4, GDAP1, GEM, GJA1, GLCE, GLI2, GLIS3, GMDS, GNA14, GNAI1, GNG11, GNS, GOLGA8A, GOSR1, GPC4, GPC6, GPCPD1, GPD2, GPHN, GPR135, GPRIN3, GRAMD1B, GREB1, GRIA3, GRID1, GRIP1, GRK3, GRK5, GSK3B, GTPBP10, GUCY1A1, GUCY1B1, HDAC9, HDLBP, HERPUD1, HEYL, HGF, HIF1A, HIVEP1, HIVEP3, HK2, HMCN1, HNRNPA1, HOMER1, HPS1, HS2ST1, HS6ST2, HSD11B1, HSD17B12, HSP90B1, HSPA12A, HSPA5, HSPG2, HTRA1, HYCC1, HYOU1, ID3, ID4, IER3, IFITM1, IFNAR2, IGF2BP2, IGFBP2, IGFBP4, IGFBP5, IGFBP7, IGSF11, IL1RAP, IL33, IL6ST, ILF3, INHBA, INPP1, INSR, INSYN2B, IQCB1, IQCJ-SCHIP1, IRF2, IRS1, ISLR, ITFG1, ITGA1, ITGA8, ITGB1, ITGB8, ITPKB, ITPR1, ITPR2, IVNS1ABP, JADE3, JAZF1, JOSD1, JUND, KANK1, KANSL1, KAZN, KCNC4, KCND2, KCNIP1, KCNK3, KCNMA1, KCTD1, KCTD8, KDM4B, KDR, KHDRBS3, KIF16B, KIF21A, KIF26B, KLF9, KLHDC1, KLHDC8A, KLHL13, KLHL20, KRABD5, KSR1, LAMA1, LAMA2, LAMA4, LAMB1, LATS1, LCORL, LDLRAD3, LDLRAD4, LEPR, LEPROTL1, LGALS1, LIMCH1, LIMK2, LIMS1, LIN52, LIN7A, LITAF, LMAN1, LMNA, LNPK, LONRF2, LPGAT1, LRCH1, LRIG1, LRP1B, LRRC8D, LRRK1, LTAP1, LTBP1, LTBR, LYN, LYST, LZTS1, MAGI3, MAML3, MAN1A1, MAP2, MAP3K1, MAP3K13, MAP4K4, MAP7, MAPK10, MAPKAPK2, MARK3, MB21D2, MBD4, MCAM, MCFD2, MDFIC, MDK, MDM2, ME1, ME3, MECOM, MED23, MEDAG, MEIS1, METTL15, METTL25, MFAP4, MFGE8, MGP, MGST1, MGST2, MID1, MITF, MMP14, MMP16, MMP2, MOB3B, MOCOS, MRAS, MRPS28, MRRF, MT-ATP8, MT-CO1, MT-CO3, MT-CYB, MT-ND2, MT-ND3, MT-ND4, MT-ND4L, MT-ND5, MT2A, MTERF4, MTHFD1L, MTHFD2L, MTSS1, MVB12B, MYL6, MYL9, MYO1E, MYO6, NABP1, NALF1, NAV1, NAV2, NBEA, NBL1, NCAM1, NCK1, NCK2, NDRG2, NDUFAF6, NEGR1, NEK10, NEK7, NEO1, NFAT5, NFE2L1, NFIA, NFKB1, NFKBIA, NFKBIZ, NHS, NID1, NLK, NME2, NOAZFP, NOTCH2NLC, NPAS3, NPC2, NPM1, NPNT, NR6A1, NRCAM, NRK, NRP1, NSF, NTPCR, NUAK1, NUFIP2, NUPR1, NXN, ORC5, OSBPL10, OSBPL3, OSBPL6, OSMR, OST4, OXR1, P4HA1, P4HA3, P4HB, PACS1, PAG1, PALM2AKAP2, PALMD, PANK3, PAPSS2, PARD3B, PARP11, PARP8, PATJ, PBX3, PCDH11X, PCED1B, PCF11, PCLO, PCNX2, PCSK1, PDE10A, PDE1A, PDE3A, PDE4D, PDE7B, PDE8A, PDGFD, PDGFRB, PDIA3, PDIA4, PDIA6, PDK1, PDZD2, PDZRN3, PEAK1, PECAM1, PEX13, PGR, PHACTR1, PHC2, PHF10, PHLPP1, PI15, PID1, PIGN, PIK3R3, PIR, PITPNC1, PITPNM3, PKDCC, PKNOX1, PLA2G5, PLCL2, PLCXD3, PLD1, PLEKHA8, PLEKHG1, PLK2, PLOD2, PLPP1, PLS3, PLSCR4, PLTP, PLXDC1, PLXNA2, PLXNA4, PLXND1, PMEPA1, PMM2, PODXL, POFUT3, POLR2J3, POSTN, PPA1, PPARGC1B, PPIB, PPM1D, PPM1K, PPP1CB, PPP1R13B, PPP3CA, PRAG1, PRDM5, PRDX1, PREX2, PRICKLE1, PRKCA, PRKCH, PRKRA, PRKX, PRR5L, PRRG1, PRRX1, PRSS23, PSAP, PSME4, PTCHD4, PTGIS, PTGR3, PTMA, PTMS, PTPN14, PTPN9, PTPRD, PTPRE, PWWP2A, PWWP3B, R3HDM1, RAB10, RAB13, RAB23, RAB5A, RAB9A, RACK1, RAD51B, RAI14, RALGAPB, RANBP17, RAP1A, RAP1GDS1, RAPGEF2, RAPGEF5, RAPH1, RARS2, RASGRF2, RASSF8, RASSF9, RB1, RBFOX2, RBM12B, RBM14, RBM47, RBMS1, RBMS3, RBP1, RBPJ, RBPMS, RCAN2, RCN1, RCN3, REEP3, RELCH, RESF1, REV3L, RFX7, RFX8, RGS17, RHBDD1, RHOBTB3, RHOJ, RHOQ, RIC1, RLF, RMDN2, RNF130, RNF152, RNF180, RNF19A, RNF24, RNLS, ROBO1, ROBO2, RPL10, RPL11, RPL12, RPL13, RPL13A, RPL14, RPL18, RPL18A, RPL19, RPL21, RPL22, RPL26, RPL28, RPL29, RPL3, RPL30, RPL32, RPL34, RPL35, RPL35A, RPL36, RPL36A, RPL37, RPL37A, RPL39, RPL4, RPL41, RPL5, RPL6, RPL7A, RPL8, RPL9, RPLP0, RPLP1, RPLP2, RPS12, RPS13, RPS14, RPS15, RPS15A, RPS18, RPS2, RPS21, RPS23, RPS24, RPS25, RPS27, RPS27A, RPS27L, RPS28, RPS3, RPS3A, RPS4X, RPS5, RPS6, RPS7, RPS8, RPS9, RPSA, RRAS2, RRM2B, RUSF1, RYR2, S100A6, SAMD12, SAR1B, SASH1, SAT1, SCD5, SCLT1, SCML1, SCN7A, SDHA, SDK1, SEC14L1, SEC22A, SEC24A, SEL1L, SEL1L3, SELENOF, SELENOP, SELENOT, SEMA6D, SEPTIN11, SERF2, SERPINF1, SERPING1, SESN1, SET, SETD7, SFMBT1, SFXN1, SGCD, SGCZ, SH3BGRL3, SH3KBP1, SHROOM4, SIPA1L1, SIRPA, SKAP2, SLC12A2, SLC17A5, SLC19A1, SLC19A2, SLC22A23, SLC24A3, SLC25A13, SLC27A6, SLC2A13, SLC2A14, SLC30A7, SLC35B3, SLC38A1, SLC39A8, SLC47A1, SLC49A4, SLC6A6, SLC7A1, SLC7A8, SLC9A9, SLCO3A1, SLF2, SLIT3, SLPI, SMAD1, SMIM3, SMS, SNAP25, SNCA, SNRK, SNRNP200, SOD2, SORBS1, SORBS2, SORL1, SOX4, SPARC, SPON1, SPRED1, SPRED2, SPRY1, SPRY4, SREBF2, SRGAP2C, SRP14, SRPX2, SRSF2, SSH2, SSR2, ST3GAL1, ST3GAL6, STAMBPL1, STAR, STARD13, STAU2, STC1, STEAP2, STK10, STK3, STUM, STX18, SULF2, SUSD4, SUSD6, SVIL, SYNJ1, SYNPO2, SYT1, TAB2, TACC2, TAF1B, TAFA2, TAGLN, TANGO6, TBC1D22B, TBC1D7, TBC1D8, TBC1D8B, TBL1X, TBX3, TCF25, TENM4, TEX2, TFB1M, TFPI, TGFB3, TGFBR1, TGFBR3, TGM2, THBS1, THBS4, THRB, THSD4, THUMPD2, TIGAR, TIMP1, TIMP2, TIPARP, TLE1, TLN1, TLN2, TM4SF1, TM7SF3, TMC1, TMED3, TMEM117, TMEM132C, TMEM135, TMEM144, TMEM150C, TMEM232, TMEM51, TMEM87B, TMOD2, TMSB10, TMTC1, TMTC2, TMX4, TNC, TNFRSF10B, TNFRSF10D, TNFRSF21, TNIK, TNS2, TOX, TP53INP1, TPCN1, TPD52L1, TPM2, TPM4, TRA2A, TRIM2, TRIM22, TRIM24, TRIM38, TRPC1, TRPM3, TSC22D2, TSGA10, TUBA1A, TUBA1B, TUBB, TUBB6, TWIST2, TXN, UBA52, UBAP1, UBC, UBE2D2, UBE2D3, UBL3, UBR3, UCHL1, UGCG, UQCRC2, URGCP, USP47, USP53, USP54, UVRAG, VASH1, VIM, VMP1, VOPP1, VRK2, WASF3, WDR1, WDR91, WHRN, WLS, WT1, WWOX, WWTR1, XAF1, XPC, YAE1, YAF2, YBX3, YES1, YTHDC2, ZBED11, ZBTB46, ZC3H12C, ZFC3H1, ZFHX4, ZMAT3, ZNF10, ZNF100, ZNF141, ZNF189, ZNF208, ZNF217, ZNF334, ZNF337, ZNF385B, ZNF423, ZNF431, ZNF462, ZNF469, ZNF516, ZNF626, ZNF641, ZNF654, ZNF697, ZNF75D, ZNF804A, ZNF81, ZNF827, ZNF98, ZNG1A, ZNG1E, ZNHIT6, ZSWIM5, ZSWIM6

Column: ACEL-24-e70111-s003.xlsx-Senescence_genesets-Senescence_genesets
Genes (69): ABL1, AKT3, ARG2, B2M, BCL2L12, BCL6, BMAL1, BMPR1A, CALR, CCND1, CDK6, CDKN1A, CDKN2A, CDKN2B, CGAS, ECRG4, EEF1E1, FBXO5, H2AX, HLA-G, HMGA1, HMGA2, HRAS, ID2, ING2, KAT6A, KIR2DL4, KRAS, MAGEA2, MAGEA2B, MAP2K1, MAP3K3, MAPK14, MAPKAPK5, NEK4, NEK6, NSMCE2, NUAK1, OPA1, PAWR, PLA2R1, PLK2, PML, PNPT1, PRKCD, PRKDC, PRMT6, RBL1, RSL1D1, SIRT1, SLC30A10, SMC5, SMC6, SPI1, SRF, TBX2, TBX3, TERF2, TERT, TP53, TWIST1, ULK3, VASH1, WNT16, YBX1, YPEL3, ZKSCAN3, ZMPSTE24, ZNF277

Column: ACEL-24-e70111-s003.xlsx-Senescence_genesets-Unnamed_1
Genes (195): ACD, AGO1, AGO3, AGO4, ANAPC1, ANAPC10, ANAPC11, ANAPC15, ANAPC16, ANAPC2, ANAPC4, ANAPC5, ANAPC7, ASF1A, ATM, BMI1, CABIN1, CBX2, CBX4, CBX6, CBX8, CCNA1, CCNA2, CCNE1, CCNE2, CDC16, CDC23, CDC26, CDC27, CDK2, CDK4, CDK6, CDKN1A, CDKN1B, CDKN2A, CDKN2B, CDKN2C, CDKN2D, CEBPB, CXCL8, E2F1, E2F2, E2F3, EED, EHMT1, EHMT2, EP400, ERF, ETS1, ETS2, EZH2, FOS, FZR1, H1-0, H1-1, H1-2, H1-3, H1-4, H1-5, H2AB1, H2AC14, H2AC18, H2AC19, H2AC20, H2AC4, H2AC6, H2AC7, H2AC8, H2AJ, H2AX, H2AZ1, H2AZ2, H2BC1, H2BC10, H2BC11, H2BC12, H2BC12L, H2BC13, H2BC14, H2BC15, H2BC17, H2BC21, H2BC26, H2BC3, H2BC4, H2BC5, H2BC6, H2BC7, H2BC8, H2BC9, H3-3A, H3-3B, H3-4, H3C1, H3C10, H3C11, H3C12, H3C13, H3C14, H3C15, H3C2, H3C3, H3C4, H3C6, H3C7, H3C8, H4C1, H4C11, H4C12, H4C13, H4C14, H4C15, H4C2, H4C3, H4C4, H4C5, H4C6, H4C8, H4C9, HIRA, HMGA1, HMGA2, ID1, IFNB1, IGFBP7, IL1A, IL6, JUN, KAT5, KDM6B, LMNB1, MAP2K3, MAP2K4, MAP2K6, MAP2K7, MAP3K5, MAP4K4, MAPK1, MAPK10, MAPK11, MAPK14, MAPK3, MAPK7, MAPK8, MAPK9, MAPKAPK2, MAPKAPK3, MAPKAPK5, MDM2, MDM4, MINK1, MOV10, MRE11, NBN, NFKB1, PHC1, PHC2, PHC3, POT1, RAD50, RB1, RBBP4, RBBP7, RELA, RING1, RNF2, RPS27A, RPS6KA1, RPS6KA2, RPS6KA3, SCMH1, SP1, STAT3, SUZ12, TERF1, TERF2, TERF2IP, TFDP1, TFDP2, TINF2, TNIK, TNRC6A, TNRC6B, TNRC6C, TP53, TXN, UBA52, UBB, UBC, UBE2C, UBE2D1, UBE2E1, UBE2S, UBN1, VENTX

Column: ACEL-24-e70111-s003.xlsx-Senescence_genesets-Unnamed_2
Genes (111): ANAPC1, ANAPC10, ANAPC11, ANAPC15, ANAPC16, ANAPC2, ANAPC4, ANAPC5, ANAPC7, CCNA1, CCNA2, CDC16, CDC23, CDC26, CDC27, CDK2, CDK4, CDK6, CDKN1A, CDKN1B, CDKN2A, CDKN2B, CDKN2C, CDKN2D, CEBPB, CXCL8, EHMT1, EHMT2, FOS, FZR1, H2AB1, H2AC14, H2AC18, H2AC19, H2AC20, H2AC4, H2AC6, H2AC7, H2AC8, H2AJ, H2AX, H2AZ1, H2AZ2, H2BC1, H2BC10, H2BC11, H2BC12, H2BC12L, H2BC13, H2BC14, H2BC15, H2BC17, H2BC21, H2BC26, H2BC3, H2BC4, H2BC5, H2BC6, H2BC7, H2BC8, H2BC9, H3-3A, H3-3B, H3C1, H3C10, H3C11, H3C12, H3C13, H3C14, H3C15, H3C2, H3C3, H3C4, H3C6, H3C7, H3C8, H4C1, H4C11, H4C12, H4C13, H4C14, H4C15, H4C2, H4C3, H4C4, H4C5, H4C6, H4C8, H4C9, IGFBP7, IL1A, IL6, JUN, MAPK1, MAPK3, MAPK7, NFKB1, RELA, RPS27A, RPS6KA1, RPS6KA2, RPS6KA3, STAT3, UBA52, UBB, UBC, UBE2C, UBE2D1, UBE2E1, UBE2S, VENTX

Column: ACEL-24-e70111-s003.xlsx-Senescence_genesets-Unnamed_3
Genes (124): ACVR1B, ANG, ANGPT1, ANGPTL4, AREG, AXL, BEX3, BMP2, BMP6, C3, CCL1, CCL13, CCL16, CCL2, CCL20, CCL24, CCL26, CCL3, CCL3L1, CCL4, CCL5, CCL7, CCL8, CD55, CD9, CSF1, CSF2, CSF2RB, CST4, CTNNB1, CTSB, CXCL1, CXCL10, CXCL12, CXCL16, CXCL2, CXCL3, CXCL8, CXCR2, EDN1, EGF, EGFR, EREG, ESM1, ETS2, FAS, FGF1, FGF2, FGF7, GDF15, GEM, GMFG, HGF, HMGB1, ICAM1, ICAM3, IGF1, IGFBP1, IGFBP2, IGFBP3, IGFBP4, IGFBP5, IGFBP6, IGFBP7, IL10, IL13, IL15, IL18, IL1A, IL1B, IL2, IL32, IL6, IL6ST, IL7, INHA, IQGAP2, ITGA2, ITPKA, JUN, KITLG, LCP1, MIF, MMP1, MMP10, MMP12, MMP13, MMP14, MMP2, MMP3, MMP9, NAP1L4, NRG1, PAPPA, PECAM1, PGF, PIGF, PLAT, PLAU, PLAUR, PTBP1, PTGER2, PTGES, RPS6KA5, SCAMP4, SELPLG, SEMA3F, SERPINB4, SERPINE1, SERPINE2, SPP1, SPX, TIMP2, TNF, TNFRSF10C, TNFRSF11B, TNFRSF1A, TNFRSF1B, TUBGCP2, VEGFA, VEGFC, VGF, WNT16, WNT2
